Paper: PMC12199328
Gene lists read by software from the paper's tables and supplementary files (Rummagene). Names were converted to human gene symbols, whatever the organism studied; row order is not kept.

Column: ADVS-12-2417597-s001.docx-0-Gene_names
Genes (474): RPS15A, TRIM27, LSM14B, SRPK1, GPATCH4, BCLAF1, RPLP0, KRI1, DARS1, AIMP2, DNAJA2, KIF2A, RPL7L1, SMU1, FANCI, RAD50, AP2A1, LUZP1, PSMD6, MCM3, RPL34, DNAJC7, PHGDH, TMEM263, TUFM, ZFR, PPAN, CSNK2B, EHD4, AP3D1, DDX24, RPRD1A, FHL1, RPL3, LBR, RPL31, RPL11, RPL4, RPSA, NCOA5, IPO7, RPL7, RPS17, DNAJA3, TRIM28, PHF6, CIP2A, HSPD1, PPP2R2A, SF3B3, DDX39A, AKAP8L, RBM39, ARL1, KPNA1, DNAJA1, METAP2, BRIX1, NUSAP1, NOC3L, THRAP3, PPHLN1, TARDBP, XRCC6, SRRM2, RNPS1, AP2A2, ABCD3, CHD4, RXRB, RPS11, CCT3, SNRPN, PELO, PPIG, RPL32, FRG1, PRPF40A, YTHDC2, CRNKL1, DDX50, PGAM5, ISY1, DBR1, DNAAF5, OTUD4, MRPS22, LUC7L3, MRE11, EIF3B, BRD2, RPL7A, DPM1, VDAC2, RPS8, ACIN1, SFXN1, SMC2, SLC25A5, RPL13A, CSNK2A1, ZC3H14, TFIP11, DDX20, RFC1, EIF4A1, FLNA, TELO2, TOE1, HNRNPU, SRSF6, AHSA1, SRP72, MCM5, CKAP5, C1QBP, GNL3L, C3, ATP5F1A, CSE1L, EIF5B, SRP14, SLC25A12, SLIRP, HACD3, HNRNPH2, SAFB2, POLRMT, UMPS, CKAP2, GOLPH3, SMC1A, EIF4G2, IRS4, PTGES3, RPL10A, KNOP1, DRG1, PRRC2B, PCMT1, DDX55, PLRG1, PNO1, DCUN1D5, UPF3B, ZRANB2, TRMT1L, RARS1, SNRPD1, RPL21, MTHFD1, ZCCHC9, PRKDC, RPL23A, RPS4X, CNBP, RPL35A, RBM7, MAP3K20, CFAP20, SNRPA1, XRCC5, RPS24, SART1, REXO4, CCDC47, SNRPF, CD2BP2, FYTTD1, CDKN2AIP, GTPBP4, WDR6, PPFIA1, NPEPPS, SKIC8, RPL35, HNRNPH3, RUVBL1, IPO9, PRPF6, RPS9, CTPS1, EIF3G, LRRC47, RPL5, RBM22, SON, XPO1, MMS19, UBE3C, MKRN1, RPN2, CAD, RSL1D1, THOC7, PPIL1, RPL30, YTHDF2, EXOSC5, MCM6, RPS16, RACK1, PPP1CC, BMS1, SRBD1, EIF3A, CWC25, GNL2, ARF4, PRP4K, CSDE1, RBBP6, LARP4B, CDC73, ATP2A2, DDB1, IPO5, PAXBP1, RPL13, NUCLEOLIN, RBM15, RFC3, CAND1, SNRNP200, COPB2, EIF3H, TCP1, RPS2, CHD2, GCN1, NOP58, IPO8, EEF2, NOM1, RPL8, ACP1, TCERG1, DDX21, RPS18, SLC25A1, VDAC1, GRWD1, ACAT1, SPATS2L, ZNF24, AKAP17A, ZC3H13, RPS6, RPF2, SLC25A10, RPL22L1, EIF2AK2, POLDIP3, AP2B1, RPL18, GNL3, ATP1A1, NSUN2, NUP188, MRPS27, PARP1, NUP205, BUB3, TNPO1, PABPN1, ACTB, SLC25A22, RRP1B, AQR, SKP1, DHX57, WDR5, PDCD11, PNN, CWC22, YWHAQ, NTPCR, GLYR1, MCM7, SERPINH1, PSMC2, MAD2L1, THOC3, PRPF19, CEBPZ, CFL1, FEN1, PPARA, RPL19, HUWE1, KPNB1, SMC3, RPP30, NOC2L, LARP1, RPL37A, HMMR, RACGAP1, EMD, RPS28, SNRNP40, NOP16, HAX1, FASN, SRRT, RRP12, MTREX, TNPO3, CHD1, PRPF38A, RPL9, SUGP2, HELLS, ELOC, EIF2S2, RPL18A, EFTUD2, ZC3HAV1, CTNND1, RPLP1, PPIL4, SPATS2, PRPS1, HNRNPLL, MYO1B, TOP1, EXOSC10, RPL12, THOC2, EIF2S1, SF3B6, TASOR2, HBB, TBL2, RBM6, NSRP1, COQ8A, PRKRA, GIGYF2, RPL24, GEMIN5, C1orf35, POLR2E, STT3A, SNU13, TASOR, NOP56, XPOT, LRPPRC, LYAR, RPS10, PDS5A, EIF3D, CMSS1, NIFK, NKTR, IPO4, SLC25A6, CTR9, AP3B1, DHX8, UBTF, SLTM, UNC45A, PRPF8, RPL23, NAT10, ADAR, RCC2, PWP1, KIF23, HBA1, GTF3C4, CCNL1, P4HA1, UCK2, RRS1, SLC25A11, SF3B5, SNRPD3, U2SURP, MSH6, ZNF326, AIFM1, ZNF598, GAPDH, RPL28, SMC4, EBNA1BP2, MYBBP1A, SF3A3, COPA, ATP5F1C, NOP14, MAP7D3, RPN1, GART, RPS20, HNRNPL, USP4, CIZ1, BCAS2, USP7, RPL36A, KRR1, CCT7, U2AF1, DDX18, WDR3, MCMBP, RPL36, SMG7, SRPK2, COPB1, NUMA1, DDX41, PHB2, ATP5F1B, TMEM33, TRIM26, DDX54, RTCA, ZNF638, ARHGEF2, RPL27, VIM, BUD13, NOP2, ZW10, MSI1, TECR, SRPRB, UTP15, ALDH18A1, PCBP1, MRPL14, RBM5, AP2M1, ZC3H11A, RBBP4, RPS23, EIF6, PCNA, RPS14, COPG2, EIF4A3, LTV1, SLC25A3, FARSA, TRIP13, CDC5L, DKC1, EEF1G, MKI67, FAF2, RPL38, ZC3H15, ABCF2, BAG2, PDHB, HSP90AB1, RBM28, SRSF1, VIRMA, RBM25, YARS1, LEO1, SRSF5, PHRF1, RPLP2, MRPS26, USP9X, NOC4L, EIF2S3
